Paper: PMC10027451
Gene lists read by software from the paper's tables and supplementary files (Rummagene). Names were converted to human gene symbols, whatever the organism studied; row order is not kept.

Column: main.nxml-Table_1-Protein; mmc2.pdf-1-Protein
Genes (8): CYLD, FADD, MLKL, TNF, TNFAIP3, TNFRSF1A, TRADD, TRAF2
